Paper: PMC6904333
Gene lists read by software from the paper's tables and supplementary files (Rummagene). Names were converted to human gene symbols, whatever the organism studied; row order is not kept.

Column: fonc-09-01361.nxml--Gene_1
Caption: with OS was assessed in the TARGET-NBL cohort, resulting in 10 prognostic gene pairs (**Table 2**)  Details of 10 gene pairsACRV1KCNB2TBX15BHLHE22EREGCNTNAP4SH3GL3TMEM88BSPPL2CFXYD6-FXYD2
Genes (9): BRINP1, CDHR2, CIB4, EFNB3, IGFBPL1, KCNN1, OSR1, SNCB, UNC13A

Column: fonc-09-01361.nxml--Gene_2
Caption: with OS was assessed in the TARGET-NBL cohort, resulting in 10 prognostic gene pairs (**Table 2**)  Details of 10 gene pairsACRV1KCNB2TBX15BHLHE22EREGCNTNAP4SH3GL3TMEM88BSPPL2CFXYD6-FXYD2
Genes (10): ACRV1, BHLHE22, CNTNAP4, EREG, FXYD6-FXYD2, KCNB2, SH3GL3, SPPL2C, TBX15, TMEM278
